Gene lists read by software from the paper's tables and supplementary files (Rummagene). Names were converted to human gene symbols, whatever the organism studied; row order is not kept.

Genes (5): FUT1, STS, SI, CACNA1A, WHRN
Column: children-08-00105.nxml--Unnamed_0

Paper: PMC7913906
